Source: Rummagene, which extracts columns of genes from supplementary tables. Genes are given as human symbols even where the study used another organism, and not in the table's order.

Genes (5): C4A C2 AQP1 C6 C12orf57
Column: materials-17-00902.nxml-Table_1-Material_Code

Paper: PMC10890124
